Gene lists read by software from the paper's tables and supplementary files (Rummagene). Names were converted to human gene symbols, whatever the organism studied; row order is not kept.

Genes (6): AKT1, IL6, IL1B, MAPK14, MMP9, JUN
Column: ijms-26-01202.nxml-Table_3-Target

Paper: PMC11818621
